Paper: PMC9148031
Source: Rummagene, which extracts columns of genes from supplementary tables. Genes are given as human symbols even where the study used another organism, and not in the table's order.

Column: molecules-27-03285.nxml--Sample
Caption: between samples was calculated as Euclidean distance, and the final result is shown in **Table 6**  Similarity analysis of GQP and SHQPG1G2G3G4G5G6G7G8G9G10G11G12S13S14S15S16S17S18S19S20S21S22
Genes (15): MSH5 WHR1 BAG6 RPS13 RPS19 CLIC1 C6orf47 RPS20 RPS16 RPS17 RPS18 RPS21 RPS15 PRB3 GPANK1
